Paper: PMC9464258
Source: Rummagene, which extracts columns of genes from supplementary tables. Genes are given as human symbols even where the study used another organism, and not in the table's order.

Column: mmc2.xlsx-Sheet_1-Unnamed_2
Caption: Supplementary material 2
Genes (32): ADORA3 ADRA1A ADRA1D ADRA2B AGTR1 AR BDKRB2 C5 C5AR1 CCR5 CHRM1 CNR1 CXCL8 CYSLTR1 DRD4 EDNRA ESR1 F2 GNRHR HRH1 IL6 MTNR1B NR3C1 OPRD1 OPRM1 OXTR P2RY12 PCSK9 PTGER2 S1PR1 SERPINC1 TACR1

Column: mmc3.xlsx-Sheet_1-Unnamed_1
Caption: Supplementary material 3
Genes (354): ABL1 ACE ACHE ADORA2A ADORA2B ADORA3 ADRA1A ADRA1B ADRA1D ADRA2A ADRA2B ADRA2C ADRB1 ADRB2 AGTR1 AKR1B1 ALDH2 AR AXL BCR BDKRB2 BLK BRD2 BRD3 BRD4 BRDT BTK C5 C5AR1 CACNA1C CACNA1D CACNA1F CACNA1S CASP1 CASP10 CASP12 CASP14 CASP2 CASP3 CASP4 CASP5 CASP6 CASP7 CASP8 CASP9 CCN2 CCR2 CCR5 CD14 CD6 CD80 CD86 CETP CHRM1 CHRM3 CHRNA4 CHRNB2 CNR1 COXFA4 COXFA4L2 CRBN CSF2 CSF2RA CSF2RB CSNK2A1 CTSC CUL4A CXCL8 CYP3A4 CYP3A43 CYP3A5 CYP3A7 CYSLTR1 DDB1 DHFR DHODH DNMT1 DNMT3A DPP4 DRD2 DRD3 DRD4 EDNRA EDNRB EGFR ELANE EPHA2 ESR1 ESR2 F10 F2 FAAH FASLG FGFR1 FGFR2 FGFR3 FGFR4 FGR FKBP1A FLT1 FLT3 FLT4 FRK FYN GABRA1 GABRA2 GABRA3 GABRA4 GABRA5 GABRA6 GABRB1 GABRB2 GABRB3 GABRD GABRE GABRG1 GABRG2 GABRG3 GABRP GABRQ GCK GHR GLRA1 GNRHR GPD2 GRIN1 GRIN2A GRIN2B GRIN2C GRIN2D GRIN3A GRIN3B GUCY1B1 HCK HMGB1 HMGCR HRH1 HRH2 HSP90AA1 HSP90AB1 HSPA1A HSPA1B HTR2A IFNAR1 IFNAR2 IFNG IFNLR1 IKBKB IL10RB IL17A IL1B IL1R1 IL23A IL2RA IL2RB IL4R IL6 IL6R IMPDH1 INSR IRAK4 ITGA2B ITGB3 JAK1 JAK2 JAK3 KCNH2 KCNK10 KCNK18 KCNK2 KCNK3 KCNK9 KCNN4 KDR KEAP1 KIT KLKB1 KLRC1 LCK LGALS3 LY96 LYN MAPK11 MAPK14 MAS1 MASP2 MME MMP1 MMP13 MMP7 MMP8 MT-ND1 MT-ND2 MT-ND3 MT-ND4 MT-ND4L MT-ND5 MT-ND6 MTNR1A MTNR1B MTOR NDUFA1 NDUFA10 NDUFA11 NDUFA12 NDUFA13 NDUFA2 NDUFA3 NDUFA5 NDUFA6 NDUFA7 NDUFA8 NDUFA9 NDUFAB1 NDUFAF1 NDUFAF2 NDUFAF3 NDUFAF4 NDUFB1 NDUFB10 NDUFB11 NDUFB2 NDUFB3 NDUFB4 NDUFB5 NDUFB6 NDUFB7 NDUFB8 NDUFB9 NDUFC1 NDUFC2 NDUFS1 NDUFS2 NDUFS3 NDUFS4 NDUFS5 NDUFS6 NDUFS7 NDUFS8 NDUFV1 NDUFV2 NDUFV3 NFE2L2 NR3C1 NR3C2 OPRD1 OPRK1 OPRM1 OXTR P2RY12 PCSK9 PDCD1 PDE10A PDE1A PDE1B PDE1C PDE2A PDE3A PDE3B PDE4A PDE4B PDE4C PDE4D PDE5A PDE6A PDE6B PDE6C PDE6D PDE6G PDE6H PDE7A PDE7B PDE8A PDE8B PDE9A PDGFRA PDGFRB PGR PIK3CA PIK3CB PIK3CD PIK3CG PIK3R1 PIK3R2 PIK3R3 PIK3R5 PIKFYVE PLA2G2A PLG PPARA PPARG PPIA PTGER1 PTGER2 PTGIR PTGS1 PTGS2 RARA RARB RARG RBX1 S1PR1 S1PR2 S1PR3 S1PR4 S1PR5 SCN10A SCN11A SCN1A SCN2A SCN3A SCN4A SCN5A SCN7A SCN8A SCN9A SELP SERPINC1 SIGLEC10 SLC29A1 SLC5A2 SLC6A4 SRC SRD5A1 SRD5A2 SRD5A3 SRMS SYK TACR1 TLR3 TLR4 TLR7 TLR9 TNF TOP2A TOP2B TREM1 TRPA1 TRPM8 TRPV1 TUBB TUBB1 TUBB2A TUBB2B TUBB3 TUBB4A TUBB4B TUBB6 TUBB8 TYK2 VDR VEGFA XPO1 YES1
